Paper: PMC13729152
Source: Rummagene, which extracts columns of genes from supplementary tables. Genes are given as human symbols even where the study used another organism, and not in the table's order.

Column: v1.xml-TABLE_2-Gene
Genes (8): IL18, MUC2, CCL4, TJP1, IL6, IL10, CCL1, IL1B
